Paper: PMC12398958
Gene lists read by software from the paper's tables and supplementary files (Rummagene). Names were converted to human gene symbols, whatever the organism studied; row order is not kept.

Column: 40246_2025_806_MOESM3_ESM.xls-sheet1-Supplementary_Table_S2_List_of_somatic_mutations
Genes (231): HIP1 KAT6B FOXL2 CEP43 UBR5 TBC1D9 TNFAIP3 RECQL4 TBX18 NOTCH2 NFATC2 GRIN2A POLR1G FEV CDC7 ABCB1 CREBBP TP53BP1 ERBB2 ALK DEK KTN1 MDM4 LZTR1 CIC PRDM1 FZR1 MET DGKB ROS1 CDK12 MAP2K1 ARID1A EXT1 GSTP1 CSF3R FBXW7 TTL KEAP1 TSC2 FAM131B ZFHX3 PTPN11 ATR PIK3R1 MED12 ERCC4 DNMT3A RNF213 PPP2R1A ARID2 SND1 NBN LHFPL6 MSN FH NSD2 MITF AFF4 MRTFA KMT2D NPAP1 CCND1 ARID1B DDR2 SMARCA4 ASXL1 PCDHA4 OGA PBRM1 MTMR9 ZFHX4 FOXP1 NRXN2 CBL EXO1 MLF1 KLHDC7A OR52H1 PIK3CG MYH9 BEND3 FANCE MUC12 CHEK1 FMO3 BCL2L11 POLE CYP2B6 PCM1 KRAS UVSSA TET2 SLC45A3 ZRSR2 NF1 TP53 FLT4 PIM1 GSTO2 FGFR1 BCL11B KLLN KCNA1 MRPL13 NF2 APC NRAS ENPP6 CDK6 MSH3 MYBPC3 PPFIBP1 ADH1B PTPN13 SMAD7 MAP2K7 TBX3 UGT1A1 PLCG1 RAD17 SRSF2 NFIB AKT1 ERCC6 CYP2D6 CAMTA1 JAK2 NCOA1 EIF3E PRKDC NCOR1 BCORL1 NFE2 JAK1 MYD88 POLD1 PON1 TNFRSF14 GATA3 SOCS1 ATIC MAP3K13 MTHFR PIK3CA FUT9 ABL1 TRIOBP AKAP9 MLLT1 BCR CDH10 STIL GNA11 BUB1B SRSF3 BTG1 BRCA2 PCDHB7 ADRB3 PCDHB16 RALGDS GRM3 ABCC2 PARP3 CHD4 ABL2 FCGR2B PDGFRA BRIP1 CTNNB1 CYP1A1 HLTF OR6C2 BRCA1 KDM5A FLCN DPYD MPL TCF7L2 XPC ATF1 EIF4A2 PBX1 AXIN2 ATM TRRAP GNAS SLC28A1 TRIM33 TRIM24 CDKN2C CTCF NTRK1 NAB2 EIF2B3 PCDHA8 DICER1 STAT5B WDCP CREB3L1 ATRX TLX3 FAT4 ZNF331 BRD4 CMPK1 GPHN BRDT LRP1B SETD1B FAT1 MECOM ANK3 ST14 TNKS2 MSH6 CREB3L2 NTRK3 RET NRG1 MLLT6 PDE4DIP PTEN PTPRK BARD1 ACKR3 SS18 KDM5C ERCC8 FOXO3
